Source: Rummagene, which extracts columns of genes from supplementary tables. Genes are given as human symbols even where the study used another organism, and not in the table's order.

Genes (153): ZNF326, NELFB, NONO, LRRC59, PSMB6, FASTKD4, WDR3, FDFT1, HSD17B4, TMCO1, CKAP4, TCERG1, ALYREF, PLS3, DNMT1, KCTD12, PTPN1, CAND1, FLG2, CTBP1, STMN1, SSR1, SRRT, SEC16A, VRK1, CSTA, FAM114A2, ACP1, SERPINB12, GDI2, VARS1, SGTA, EIF2S2, APEX1, FKBP3, MAGT1, MCM7, CAPN1, SFPQ, TELO2, PEX19, PA2G4, PDS5B, XPOT, IDH3B, PRKCSH, B2M, GNG12, SEC23B, ABCD3, PSPC1, FKBP4, NMT1, WFS1, DSC1, ABCE1, DNM2, DSG1, CAPRIN1, S100A16, KARS1, CD274, SYNGR2, CORO1C, TNPO3, RER1, PCNP, RAB7A, LRBA, LSM14A, ECM1, NSUN2, PSMA3, PHB2, RRM1, CAT, SSBP1, SRPRA, KPLCE, NAP1L4, FAF2, MDH2, ACBD3, NME4, PRDX3, GGH, CYB5R3, UBE3C, BRAT1, SLC25A1, RADX, ETF1, DHRS7B, EIF2S1, TPR, AIFM1, TOP1, NCCRP1, FUS, MTHFD1, DHCR7, XPO7, TGM3, ARG1, FAR1, EDF1, SFXN1, ACAT1, FABP5, ASAH1, OAT, SEC23A, PPM1G, FAF1, PSMC4, SND1, HAL, C1QBP, FARSB, UHRF1, GART, S100A14, NXF1, GSDMA, BASP1, SYNCRIP, PSMB5, EMC1, MTDH, HUWE1, GOT2, CASP14, PSMD6, PARP1, DEK, AZGP1, EEF1A2, HSPH1, HMGB2, BLMH, TGM1, PGD, HADHA, RAD23B, ALOX12B, TECR, PSMD12, LBR, IPO7, SPCS2, LMAN1, TMED10, RCC1
Column: MOL2-14-2701-s003.xlsx-significant_proteins--V5-PDL1-a-Gene_names
Caption: spectrometry (Fig. 1A). An additional Excel file shows this in more detail (see Appendix **S2**)  Appendix S2  Click here for additional data file

Genes (210): VRK1, NONO, FLG2, RCC1, SEC23B, STMN1, DSP, MTOR, PDS5B, IPO7, CFL1, HNRNPA2B1, ANXA2, SLC25A1, GNB1, HADHA, UCHL1, WDR3, LMAN1, SEC23A, PYCR1, CSTA, PSMD12, SERPINB3, FKBP3, MAGT1, FASTKD4, GOT2, KPLCE, EIF2S3, MTHFD1, TMX1, HSD17B4, FUS, HAL, HNRNPDL, RAB7A, LRRC59, STIP1, BLMH, DNM2, SPCS2, CAND1, FARSB, PGAM1, TKT, GGH, CAPRIN1, NSUN2, VCL, PSMA3, HNRNPA3, DHCR24, MDH2, FABP5, FAR1, PHB1, BZW1, DIS3, ARHGDIA, TNPO3, EZR, RPL13A, ABCE1, PSPC1, C1QBP, ACTR1A, TGM3, NCCRP1, S100A16, PEX19, ECM1, PDIA3, SFXN1, DSG1, COPG1, CKAP4, SYNCRIP, KARS1, FKBP4, NME4, NAP1L4, ETF1, DHRS7B, DHCR7, CTBP1, PARP1, KCTD12, CASP14, PSMB6, ACP1, SRRT, FARSA, PPA1, TMED10, RAB11A, RADX, PSMC4, PTMA, PGD, VARS1, PRKCSH, SYNGR2, EEF1A2, PPM1G, FAM114A2, CAT, ALOX12B, NELFB, AZGP1, PSMA1, DDX50, ZNF326, S100A14, MSN, PRDX3, ABCD3, TMCO1, HUWE1, EEF1B2, NXF1, LBR, LRBA, FDFT1, FAF2, PCNP, DNMT1, MOGS, CYB5R3, SFPQ, ARG1, PNPLA2, XPOT, SSBP1, YWHAB, EMC1, UHRF1, EIF2S2, AIFM1, RER1, UBE3C, PLS3, WFS1, CAPN1, PRDX2, SND1, PTPN1, TPR, SGTA, PSMD8, B2M, GSDMA, LDHA, EDF1, HSPH1, ACAT1, HMGB1, PA2G4, SERPINB12, TPX2, PSMD6, TOP1, PARK7, SRP9, PSMA7, EXOC5, PHB2, XPO7, PSMB5, MTDH, SSR1, RRM1, HMGB2, GDI2, NMT1, MDH1, PPIB, GNG12, CSNK2A1, APEX1, TECR, TELO2, DEK, EIF2S1, MCM7, FAF1, ACBD3, CLASP2, SRPRA, CORO1C, RAD23B, ECI2, CALR, ASAH1, DSC1, TGM1, BRAT1, BASP1, LSM14A, GLUD1, PKM, TCERG1, GGCT, IDH3B, ALYREF, GART, OAT, SPRR2A, SEC16A, CKMT1A
Column: MOL2-14-2701-s003.xlsx-significant_proteins--V5-PDL1-a-Symbol
Caption: spectrometry (Fig. 1A). An additional Excel file shows this in more detail (see Appendix **S2**)  Appendix S2  Click here for additional data file

Genes (165): DNMT1, LSM14A, YWHAB, MAGT1, EIF2S1, KPLCE, RER1, GART, ECM1, PRKCSH, PDS5B, KARS1, HMGB2, ACAT1, SFXN1, BLMH, NAP1L4, ZNF326, RAB7A, CASP14, MDH2, EIF2S2, DSC1, XPO7, WFS1, OAT, PSMC4, KCTD12, PYCR1, GNG12, WDR3, FASTKD4, DEK, SEC23B, BRAT1, FKBP4, GGH, TNPO3, FAM114A2, EEF1A2, TECR, CD274, PARP1, ALOX12B, ASAH1, SGTA, SEC23A, TOP1, EMC1, ALYREF, FAF2, VARS1, VRK1, AIFM1, SND1, CYB5R3, DHRS7B, CAND1, RCC1, EDF1, SERPINB12, ACBD3, LRRC59, SYNGR2, C1QBP, HSPH1, TGM3, CTBP1, PPM1G, ACP1, SPCS2, PTPN1, NELFB, SFPQ, FDFT1, FLG2, GANAB, S100A14, FAR1, FARSB, MTHFD1, IPO7, ABCD3, GDI2, ARG1, SSBP1, B2M, CKAP4, STMN1, PA2G4, HSD17B4, PSMD6, NME4, PSMB6, PSMB5, UHRF1, MTDH, BASP1, RAD23B, APEX1, PSPC1, PSMD8, FKBP3, HSPE1, S100A16, DHCR7, AZGP1, XPOT, PGD, SSR1, HUWE1, NCCRP1, CAPN1, IDH3B, PEX19, FAF1, SRRT, TCERG1, LBR, NXF1, MCM7, GOT2, NSUN2, TGM1, PSMA3, HAL, PRDX3, DSG1, GNB1, SYNCRIP, CAT, RADX, PHB2, ABCE1, ETF1, SEC16A, GGCT, RRM1, MDH1, LRBA, TELO2, FABP5, UBE3C, PLS3, NMT1, PCNP, GSDMA, PARK7, EXOC5, TMED10, ACACA, CSTA, CAPRIN1, DNM2, BZW1, PSMD12, PNPLA2, TMCO1, CORO1C, NONO, FUS, LMAN1, TPR, SLC25A1, HADHA
Column: MOL2-14-2701-s003.xlsx-significant_proteins--V5-PDL1-a-Alias
Caption: spectrometry (Fig. 1A). An additional Excel file shows this in more detail (see Appendix **S2**)  Appendix S2  Click here for additional data file

Genes (214): FKBP3, HSP90B1, LRRC59, ACP1, CALR, PTMA, GGCT, TNPO3, OAT, HADHA, LRBA, S100A14, NONO, PSMA3, RCC1, ECM1, CAT, PSMB5, SEC23A, ARG1, ACTR1A, GART, SHMT2, PRDX2, ANXA2, HNRNPA3, SSBP1, RAB11A, PSPC1, EIF2S2, CTBP1, DHCR7, CHP1, SLC25A1, RPL13A, MOGS, DNM2, MAGT1, PHB2, LDHA, MTDH, NXF1, PTPN1, PSMD6, CAPN1, MCOLN3, ABCD3, MDH1, LMAN1, HAL, EEF1A2, SSR1, SRP9, XPO7, BZW1, COPG1, PCNP, ABCE1, ARHGDIA, SERPINB3, PARK7, SEC16A, TCERG1, C1QBP, ACACA, BRAT1, SEC23B, DEK, TMCO1, GSDMA, TMX1, HMGB2, NMT1, GDI2, SPCS2, CORO1C, PARP1, CSNK2A1, FARSA, IPO7, NME4, HMGB1, HSD17B4, RADX, EZR, PGAM1, HSPH1, PLS3, FDFT1, STIP1, PSMA7, VCL, CKAP4, SFPQ, LSM14A, DIS3, SYNCRIP, AIFM1, PYCR1, CFL1, KPLCE, PSMD12, STMN1, NAP1L4, NELFB, ALYREF, TPM3, VRK1, PSMB6, PSMD8, TGM1, RRM1, CSTA, PPA1, DSC1, IDH3B, SRPRA, LBR, MTOR, PDIA3, UCHL1, GNG12, DDX50, TECR, MTHFD1, EXOC5, EIF2S1, FKBP4, CAND1, CKMT1A, PGD, SGTA, HNRNPA2B1, GOT2, ACBD3, TOP1, TMED10, ASAH1, ETF1, PKM, CAPRIN1, CASP14, HNRNPDL, ZNF326, FAF2, ALOX12B, DHRS7B, DSP, TXNDC5, CD274, BASP1, PHB1, PRDX3, RAB7A, PRKCSH, APEX1, EMC1, TPR, ACAT1, TELO2, PSMA1, PDS5B, NSUN2, SFXN1, WFS1, DSG1, CLASP2, PEX19, PPIB, B2M, DHCR24, KARS1, SERPINB12, MSN, SND1, TPX2, FLG2, S100A16, PSMC4, PPM1G, FARSB, EDF1, PNPLA2, RAD23B, FAR1, XPOT, SPRR2A, FASTKD4, YWHAB, SYNGR2, FABP5, GNB1, KCTD12, FAM114A2, TKT, TGM3, CYB5R3, GANAB, MCM7, BLMH, HSPE1, AZGP1, DNMT1, GGH, ECI2, EEF1B2, WDR3, GLUD1, EIF2S3, UBE3C, FUS, RER1, PA2G4, FAF1
Column: MOL2-14-2701-s003.xlsx-significant_proteins--V5-PDL1-a-preferred_name
Caption: spectrometry (Fig. 1A). An additional Excel file shows this in more detail (see Appendix **S2**)  Appendix S2  Click here for additional data file

Paper: PMC7607174
